Paper: PMC5072285
Gene lists read by software from the paper's tables and supplementary files (Rummagene). Names were converted to human gene symbols, whatever the organism studied; row order is not kept.

Column: omi.2016.0122.nxml-Table-Pharmacogene_s
Caption: guidelines for 33 drugs, which can be related to genetic variation in 13 genes (**Table 1**)  Overview and Grouping of Dosing Guidelines Provided by the Clinical Pharmacogenetics Implementation ConsortiumCYP2D6+CYP2C19CYP2D6CYP2C19DPYDHLA-BIFNL3TPMTCFTRCYP2C9+HLA-BCYP2C9+VKORC1CYP3A5G6PDSLCO1B1UGT1A1
Genes (11): CYP3A5 CYP2C19 HLA-B DPYD SLCO1B1 TPMT IFNL3 CYP2D6 CFTR G6PD UGT1A1
